Gene lists read by software from the paper's tables and supplementary files (Rummagene). Names were converted to human gene symbols, whatever the organism studied; row order is not kept.

Genes (6): EPHA1 CLU CR1 ABCA7 PICALM BIN1
Column: v1.xml-Table_1-Gene

Paper: PMC4743051
